Paper: PMC9981634
Source: Rummagene, which extracts columns of genes from supplementary tables. Genes are given as human symbols even where the study used another organism, and not in the table's order.

Column: Table1.XLSX-Supplementary_Table_S1-Unnamed_2
Caption: Click here for additional data file
Genes (40): AKR1C3, AKR1C4, ARPC1A, ASIP, CBR1, CCL5, CES1, CSAD, CYP2A6, CYP2C19, CYP3A5, DHDH, EEF1A1, ERG28, FADS2, FDFT1, FDPS, GLYATL1, GSTA1, GSTA5, GSTM1, GSTT2, GZMH, IFI27, IFI27L2, IFITM1, KMT2B, MUC13, NPM1, ORM1, PRXL2B, RNASE1, RNF14, RPL13A, RPL6, RPS6, SLC22A9, SLC25A47, TRB, UBD

Column: Table1.XLSX-Supplementary_Table_S2-Unnamed_2
Caption: Click here for additional data file
Genes (17): A2M, ALDH1A1, AQP3, ARG2, B2M, CD74, CREB3L3, CYP2B6, CYP7A1, DPEP1, FGF21, HP, ORM1, PLIN2, RXRG, SCD, THRSP
